Paper: PMC9545691
Source: Rummagene, which extracts columns of genes from supplementary tables. Genes are given as human symbols even where the study used another organism, and not in the table's order.

Column: JCPH-62-1094-s001.docx-0-Gene_symbol
Caption: by the ethics committee or institutional review board at each center (listed in the **Supplemental Information**)  Supporting Information  Click here for additional data file
Genes (21): EPSTI1, HERC5, IFI27, IFI44, IFI44L, IFI6, IFIT1, IFIT3, ISG15, LAMP3, LY6E, MX1, OAS1, OAS2, OAS3, PLSCR1, RSAD2, RTP4, SIGLEC1, SPATS2L, USP18
